Gene lists read by software from the paper's tables and supplementary files (Rummagene). Names were converted to human gene symbols, whatever the organism studied; row order is not kept.

Genes (16): IL6, CCR5, CCL22, IL10, IL17A, FOXP3, CXCL10, HPRT1, SERPINE1, IL9, TBX21, CCL5, IL13, CD274, CXCL9, GATA3
Column: elife-73522.nxml--Gene
Caption: HGPRTRorcTryptase beta-2ChymaseMuc1Foxo1SftpdEotaxinAgerPAI-1IFNyTNFaIL13IL17AIL9TGFbIL10T-betGATA3FOXP3CCR5CCL5CCL22CXCL9CXCL10PD1PDL1IL6iNOS

Paper: PMC8794466
